Paper: PMC5805855
Source: Rummagene, which extracts columns of genes from supplementary tables. Genes are given as human symbols even where the study used another organism, and not in the table's order.

Column: main.nxml--Enzyme; mmc1.docx-0-Table_1_Metabolic_enzymes_differentially_phosphorylated_sites
Caption: measured 1360 unique single phosphorylated phosphosites, mapping to 812 unique proteins (Fig. 1B) (Supplementary **Table 1**)  Metabolic enzymes differentially phosphorylated sitesGAPDHHMGCS1CTPS1MTMR3PGK1DPYSL3PGM1IMPDH1IMPDH2PIK3C2API4KBPGM3PCYT1APCYT1BBCKDHANAA10RRM2GUCY1B2PDHA1CMPK1
Genes (19): IMPDH1 PGM3 BCKDHA CMPK1 DPYSL3 HMGCS1 NAA10 PDHA1 PIK3C2A PGK1 MTMR3 PCYT1A GAPDH RRM2 PGM1 PI4KB IMPDH2 PCYT1B CTPS1
